Gene lists read by software from the paper's tables and supplementary files (Rummagene). Names were converted to human gene symbols, whatever the organism studied; row order is not kept.

Genes (7): VIPR2, HSD17B7, PACRG, CYP19A1, MGMT, RBFOX1, FAM161A
Column: metabolites-11-00738.nxml--Nearest_Gene_kb

Genes (11): CYP19A1, VIPR2, HSD17B7, RBFOX1, CD55, PRKN, HSD3B1, CNST, REL, CYB5A, MGMT
Column: metabolites-11-00738.nxml--Candidate_Gene_kb

Paper: PMC8624973
